Source: Rummagene, which extracts columns of genes from supplementary tables. Genes are given as human symbols even where the study used another organism, and not in the table's order.

Genes (6): ACKR2, CENPX, DIO2, DIO3, MAB21L3, UBA7
Column: 12877_2023_4110_MOESM1_ESM.docx-14-Unnamed_0
Caption: Supplementary Material 1

Paper: PMC10339532
